Source: Rummagene, which extracts columns of genes from supplementary tables. Genes are given as human symbols even where the study used another organism, and not in the table's order.

Genes (48): C1QBP CLNS1A COX5A COX6B1 COX7C DUT EEF1B2 EIF5A ERH FKBP1A FUBP1 H2BC21 HINT1 HNRNPA2B1 HNRNPDL HSPE1 JPT1 KHSRP MAPK1IP1L MIF NDUFA8 NDUFAB1 NME2 NPM1 NUTF2 PARK7 PEBP1 PFDN1 PHB1 POMP PPIA PRDX5 RBM3 RPLP1 RPLP2 RPS12 RPS21 RPS28 SET SNRPG SRSF1 SRSF2 TMSB10 TMSB4X TPI1 TXN UBA52 VIM
Column: pone.0053263.s005.xlsx-Sheet1-Table_S2_Data_for_heatmap_figure
Caption: For this, we analyzed the data using a heat map-type plot (Figure 3 and **Table S2**)  Heatmap data. This table shows the data used to generate Figure 3, and indicates gene name, protein name, sequence of peptide and theoretical mass (Theor. Mass), the location of the protein within the cell, the upstream and downstream cleavage sites (including P1 and P1’ residues), and prediction of which proteasome subunit is involved in the generation of the peptide.(XLSX)  Click here for additional data file

Paper: PMC3538785
